Source: Rummagene, which extracts columns of genes from supplementary tables. Genes are given as human symbols even where the study used another organism, and not in the table's order.

Genes (8): KLF6, MTF1, PLXNC1, POLE, SIPA1, TATDN2, TET2, XRCC5
Column: jop-166-1274.nxml-Table_2-Gene_name

Genes (11): ABLIM1, BAHCC1, C1QL3, LRFN5, MAP3K12, MYBPC1, MYOZ1, RPL10L, SPTBN4, TIMM10B, TPM2
Column: jop-166-1274.nxml-Table_3-Gene_name

Paper: PMC12006445
